Paper: PMC6103001
Gene lists read by software from the paper's tables and supplementary files (Rummagene). Names were converted to human gene symbols, whatever the organism studied; row order is not kept.

Column: Table_3.XLSX-LXR_RXR_-_proteins-Unnamed_1
Caption: features, demonstrating the quality and biological significance of identified proteomes (complete list: Supplementary Table **3**)  Pathway analysis in tissues of Sham mice  Click here for additional data file
Genes (38): SERPINA1, FGA, ALB, VTN, AHSG, APOA1, GC, HADH, APOA2, AGT, PLTP, APOD, CLU, LYZ, IL1RAP, ECHS1, PCYOX1, SERPINF2, APOA4, C3, SERPINF1, AMBP, CYP51A1, FASN, RBP4, FDFT1, TTR, APOE, APOH, CD36, ITIH4, RELA, HPX, KNG1, TF, NGFR, C9, ACACA

Column: Table_3.XLSX-cholesterol_synthesis-proteins-Unnamed_1
Genes (20): FDPS, LSS, FDFT1, MVK, HADHB, NSDHL, EBP, IDI1, CYP51A1, DHCR7, HADHA, ACAT1, ACAT2, MSMO1, HSD17B7, LBR, HMGCS2, DHCR24, HMGCS1, MVD

Column: Table_3.XLSX-complement_system-proteins-Unnamed_1
Genes (15): C5, CFH, CFD, C1QBP, SERPING1, C1S, CFI, C1QB, C3, C9, CFB, C1QC, C8G, CD55, C8B
